Source: Rummagene, which extracts columns of genes from supplementary tables. Genes are given as human symbols even where the study used another organism, and not in the table's order.

Genes (5): OAS3, GAPDH, OAS2, OAS1, OASL
Column: 41598_2025_23277_MOESM1_ESM.docx-1-RT-qPCR

Genes (6): SRSF7, EIF3A, EIF3B, ELAVL1, SRSF3, EIF3G
Column: 41598_2025_23277_MOESM1_ESM.docx-3-RBPs

Genes (6): G3BP1, IGF2BP2, SRSF9, U2AF1, HNRNPA2B1, IGF2BP1
Column: 41598_2025_23277_MOESM1_ESM.docx-3-RBPs_1

Genes (6): YTHDC1, METTL1, NXF1, MTA1, YBX1, IGF2BP3
Column: 41598_2025_23277_MOESM1_ESM.docx-3-RBPs_2

Genes (5): RNPS1, RBM7, SOX2, YTHDF1, RBM20
Column: 41598_2025_23277_MOESM1_ESM.docx-3-RBPs_3

Paper: PMC12612043
